Gene lists read by software from the paper's tables and supplementary files (Rummagene). Names were converted to human gene symbols, whatever the organism studied; row order is not kept.

Genes (1517): SPRR3 SEMA4D IFI35 NEK2 PPP1R13L SLC2A1 FABP6 OCLN LY6G6C KLF7 RLIG1 TSPO ITGA5 ESPL1 MAGEA11 TECR ATP10D EN1 MREG ASL NCAPG2 CDC6 RRS1 TGS1 PTPN13 RPP25 LAMP3 ABCC5 ECHDC2 EMP3 CHMP2B SFT2D2 RAB29 ECT2 SRD5A1 SLCO1B3 CORO1C PKP3 SEL1L3 ABCA8 RAD51AP1 ASCC2 CITED2 PDZD8 PRSS2 MTERF4 TPCN1 SPP1 ALDH2 SERPINB6 FIG4 PRSS3 HOXD10 CRISP2 LAD1 PARP2 BORA ARG1 COL4A2 CHST11 ALOX15B SERPINB1 CHST7 ORMDL2 TNIP1 ADH7 TMOD3 BICD1 GTSE1 ADH1B VPS4B HACD3 IMPA2 DRAM1 COL4A5 FTL CHST15 MMP2 MSH6 COX7A1 ITM2A LY6D BRIX1 LRP4 CFAP20 PLN KIF18B MGLL H1-2 C1GALT1 KRT13 HIBCH PTPRG LAMB1 ENAH CYP4B1 PHACTR4 PPFIA1 ELOVL6 GALE VCAM1 ANXA1 EZH2 ZWILCH ITGAV RESF1 GALNT7 FXR1 SLC24A3 ZWINT GRN SULT2B1 PER3 LYN LSG1 HMMR GOLGA2 PLA2G7 ALDH3A2 FMO2 HOXD11 XPOT IVL H2BC12 C1QB CALU RSAD2 GGH ZNF426 ZNF430 STK24 OLFML2B SCCPDH CENPM ALS2CL BCL2A1 THY1 PLOD2 LY96 CDK7 KLK8 NOX4 PSRC1 GEMIN2 FLII PDZK1IP1 SUSD4 SOX4 CES2 MRGBP MAGEA1 ABCA5 SLC30A9 CNGA1 NEBL NMU ZFP36 SERPINB5 PDZRN3 HERC5 PDHB IFI44L PSCA SELENOP HEXA BARX2 RAB15 MKI67 SPRR2B EREG CLCN3 ASNS UPK3B IL36G PLP1 NCOA1 SLC13A4 CCNB2 PPT1 PLAUR IL1R2 COXFA4L2 CLDN7 TTI1 LOXL1 CHFR ZNF273 ACADM TGM5 KPNA2 CEMIP2 RND3 KLF8 EPN3 SAC3D1 CMPK1 RHCG ESRP1 PDLIM2 RP2 SPRR1B DHRS1 XK BST2 TIPIN CNN3 MTCL1 PIM1 OVOL1 CLCA4 CPNE3 PARL ZNF107 RUFY1 ID3 RNF39 TRIOBP CYP2E1 PRRG4 KLF4 KIF4A BAG2 TGFBI ACKR1 RAP1A SH3YL1 PSMD2 BCL6 OXCT1 SERPINB8 SLC35G2 PGLS SAR1B PPL PCNA FJX1 MSN SLC25A32 TMEM9B HLA-DQB2 CAMK2N1 SPARC KLHL7 ERVMER34-1 ADGRG6 AKR1C1 ACTL6A CEBPB SATB1 EPS8L1 RAB14 IGF2BP2 RUNX3 KRCC1 ACVR1 ADSS2 ATP6V1C1 RHOD PRR15L BIRC5 DSG1 ISOC1 EMP2 SOAT1 SEPTIN10 DNAJC2 MEIS1 SERPINH1 KANK1 CAST DPY19L1 TRPS1 TMEM177 GCNT3 FAM169A VPS13D KLK11 RAB5A KLK6 DZIP1 NAGK FOXD1 DNAJC15 FNDC4 ENTREP1 NAAA TMEM184B LAMP2 TBC1D31 HSPB8 MTHFD2 ZFYVE21 CUL4B NDUFS7 NTAQ1 TUBB6 CROT LYPD3 RBP1 FADS3 PLAU PLTP FBXL5 TJP3 AHCTF1 TICAM1 FZD7 P3H1 ADPGK KNTC1 CHKA PPFIBP2 THBS2 CHRDL1 LITAF TAX1BP1 ACADVL SMC6 PLXNA1 DLGAP5 POPDC3 BUB1B ATP1B3 HEY1 RNF10 RBL1 RHOA CENPQ APOL1 QTRT2 KRT24 KRT15 RHOBTB1 ASAP3 PERP AZI2 HSPA2 CXCR2 EXPH5 PDCD6IP DAAM1 SLC39A14 CTSL CMC2 LY6E FGD6 ADISSP PDLIM5 GNA15 MCM2 CDC45 SLC39A6 ANO10 FOSB POLQ CCNB1IP1 SERPINB13 PCID2 CLIP1 AEBP1 NDC1 CXCL1 SPTLC2 AHNAK ALDH9A1 ZBED2 MAPK3 GLA HMGA2 LIMCH1 ATR CKS2 COBLL1 CRIP2 CEACAM6 SPAG1 DBF4 MXD1 CRYL1 ACKR3 C1S DSG2 NME4 SMPDL3A PGRMC2 RUNDC3B ACOT13 CRAT JADE2 TPST1 HSD17B11 SNX16 FANCI SNX24 IFI44 ABAT SMS RETSAT PELI1 SUPT16H ANKRD10 SMYD3 TMPRSS4 CEP55 SNX7 RBM12B ERF GATM EPB41L3 PGAP4 GPX7 SIX1 PRKCD KIAA0232 PGM1 TNS3 TRIP10 PGAP6 SEPTIN8 RAB11FIP1 GOLGA4 SH3BGRL TUBB2A CDH11 TP53I3 SFRP4 RANBP9 HTRA1 HSPBAP1 BLNK PCOLCE2 CCDC69 CEACAM1 SPRY4 CHP1 CST3 ARK2N TXNRD1 DUSP1 PTN CERS4 HLF ACAA1 NUCB2 PPP2R2A TAF5 KRT4 ZNF232 DPYD ERI3 TRIM29 PFN2 CWH43 CYP26A1 ISLR RRM2 LAGE3 PHACTR2 MYO1D PAIP2B MMP1 USP46 USP18 SLC67A1 ZNF750 SLC25A36 NCAPG FCER1A PRSS21 CAB39 WNT5A VAT1 APMAP DHCR7 INHBA KLK13 ERO1A SQOR SORT1 NIPSNAP2 FZD2 C17orf75 UNC13B SLK GIPC1 TMEM123 GAB2 RASGRP1 COL5A1 GNAI3 MGST2 ITPR2 PRPS1 RAD54B CFD GPD1L PLAGL1 GINS2 TNFRSF12A MFAP5 ORC6 EVPL CALB1 TUT7 SSBP2 AQP3 NCAPD2 IFI6 H2AC6 CDT1 CDK1 CCL20 TEAD4 NUSAP1 S100P TJP1 SNAI2 BASP1 RAB27B VOPP1 EZR CENPN NAPA IGF2BP3 GAS7 CSTA LUM TCHH GCHFR RAB11A LSM5 EHD3 DCTN3 HSPE1 LHFPL2 RIOK3 TACC3 CYP4F12 SORBS2 MMP13 CCDC6 DYNLT3 FOS TPM4 DHRS11 ZNF91 TMEM38B GIMAP6 SLC38A6 BGN CTSK ALG9 HDHD3 POLR2H RAPGEFL1 UBL3 PAX9 HDAC5 SMAGP TRIB2 KLF5 RTP4 TOM1 FBXO34 MICB RTL8C CST6 RIPK4 ALOX12 UFL1 CSGALNACT2 ATP6V1D NBEAL2 COL1A2 E2F3 COL7A1 RNH1 TGM1 NRN1 STIL MYH11 GSN LRBA NEO1 OSR2 ARPC2 BLZF1 ANXA11 MBD4 AARS1 FOXM1 NELL2 CARHSP1 CMAS TBCCD1 SERPINB4 ABR ULBP2 IL18 GCLM RFC2 BUD23 PRKDC RTCA WDR26 DOCK9 PTGS1 DHRS9 FCER1G UBE2C POLA2 TIMP2 UBE2S SLC35C1 MSRA STARD7 GPSM2 PLXDC2 TTC9 CCNA2 ERMP1 DIO2 PIMREG TXN ACOX2 ITGA8 GMPS NPTX2 SEC14L1 GTF2E1 GABRP AP3M2 SULF1 TMEM135 PCSK5 DTL HSP90AA1 GDPD3 KCNS3 TMEM254 TYW2 MBOAT2 NPEPPS DSG3 LPAR6 ECM1 IRS1 PIGN GMDS FZD6 USB1 SMAP1 NHERF1 RUVBL1 FAT1 COX20 BAMBI RRAD KRT6B LGALS3 SLC33A1 DNMT1 THSD4 PDIA4 GTF3C1 FLG DUSP22 SLC3A2 SLURP1 SOX12 WWC1 CHMP2A BTG1 TTK U2SURP PTK6 POF1B KIF3B HPRT1 PPP1R3C SLC12A2 GSTA4 CRISP3 EMP1 POLE2 INHBB PARP12 SPACA9 HIPK1 PANX1 GPNMB MMP10 ZNF281 PCLAF TSPYL5 DSN1 CHODL KLK7 MNAT1 HSD17B4 CD55 ZIC1 FBXO3 MFSD1 MCM3 SEMA3C ZDHHC3 TIMP1 CD24 RBM47 HSDL2 KAT2B MMP9 DSC2 HOMER2 MOSPD1 ALDH7A1 SLC37A1 DYNC1I1 TAF1A SLPI SPAG5 CYP2J2 MAST4 RORA P2RY14 GPR137B SIRT7 MCM5 PLOD1 FAM216A PLBD1 CYP11A1 TWIST1 UPP1 TLR3 DHCR24 PCP4 AQP1 ALDH3B2 DDIT3 MAPK12 MMP11 FUT3 KIF18A GMCL1 PTPRK H1-10 SSB KHDC1L PFDN2 RBPMS LRRC17 TJP2 CDKN3 NMRK1 P2RY2 CBR3 CCNG2 PCOLCE COCH SSRP1 SPC25 FADD ANXA9 HERC6 TMPRSS11E MYH10 S100A14 KYAT3 SERPING1 PTDSS1 EPHA2 PSMB9 TIPARP S100A12 CA9 IFITM3 ETHE1 CENPI ABCG1 ZDHHC13 SLC61A1 MTERF3 CAPG RNASEH2A PALMD NEFL PHLDA1 MYBL2 MACO1 PLAC8 HPCAL1 UBE2G1 COMMD8 ASAP1 IFITM1 CXCL11 CRNN AHR LACTB2 CCT5 HIGD1A GPX3 KIF2C LDHB PITX1 ASPN ENTPD5 ALAD ARB2A LPIN1 DRC9 CYP3A5 DMXL2 PARP4 DGKA CRYAB VAV3 ATAD2 CERS2 UAP1L1 TRAM2 LBH POMGNT1 ATG4A PRNP ZNF322 MMD EXTL2 DNASE1L3 STMN1 SH3GL1 ISG15 HMGB3 WNT5B TPSB2 DEPDC1 COQ4 DENND4C CDCP1 HS3ST1 LRP12 NCBP2 BBOX1 LRFN4 CPEB3 ID4 PITX2 BANF1 BHLHE41 DDX60 DBNDD1 CHST2 CLINT1 SLC26A2 POSTN BSPRY ARF6 UBXN7 KLHL2 DNAH17 MAL SCNN1A P3H4 OIP5 ENO2 GSDME NUDT11 CNN1 MANSC1 ZNF185 GYS2 GBP1 PPIC LRP5 CCL8 TRA2B ANXA10 FSTL1 ATP6V0A4 POLR3K MYO5C PI3 GLTP SERPINB2 GOLM1 SLC39A2 SHCBP1 ANXA3 PEA15 STK39 LAPTM4B FUT2 GTPBP2 SLC6A15 COL6A3 MMP12 ALDH3A1 ADGRF1 LAMA3 LIPG DIPK1A COL5A2 NGRN TOR3A TST TRAF5 HOXB7 NHLH2 ICAM3 OSGEPL1 CXCL10 MPHOSPH8 DDX39A RHBDF1 CTTN YOD1 CCNG1 HAS2 PTH2R CEP72 LMNB2 ARL6IP5 FST GAL DEPTOR S100A9 IL13RA1 NOD2 GUCY1A1 RASAL1 HMOX1 GALNT12 MLF1 TGIF1 SAMD9 ACTR1A PINK1 MYO1B WDR47 MCM7 BID SPATS2 FBXO5 BLOC1S1 ITGA6 MEST PTHLH TK1 TOB1 HLTF PXDN NPAS2 ABCC4 TPX2 STC2 EYA2 GULP1 ADCY7 KIF20A RSRC1 MAGEF1 ABLIM3 TNC RMND5A ZNF532 TOPBP1 AMIGO2 TOLLIP SPRR1A CENPF SNX10 MINDY1 SNX3 INPP1 PGBD5 PALS1 TMEM40 PGD CDC42EP3 APOE ABI1 CLCA2 VLDLR AGA SLC5A1 OXSR1 USO1 RFC4 EPHX3 ATXN7 KRT8 NTS TUBB2B CDA ACD CALML5 GALNS ANP32E EDN3 GINS1 SUGCT TLR5 MCM10 HPSE CDCA3 TMED3 MUC1 NAMPT NACC2 DPYSL2 TUSC3 EPCAM HAT1 NDRG2 PRRG1 PROCR TFDP2 BCAP29 FAP CHIC2 PLOD3 CD99 TOP2A CXCL9 MYBL1 VAMP8 IGFBP4 TGFBR3 DEFB1 SNAPC1 CRCT1 SMPD2 GINS4 NCAPH DEGS1 EXO1 SLC16A7 PPDPF FSCN1 SLC27A6 CDH3 RNF7 TDO2 BLM ABHD5 CD207 SLC39A4 RAB5B KCTD3 HMGCR SCP2 CDKN2AIP CBS DUSP5 TMEM80 MFHAS1 MINPP1 RAI14 S100A10 LMBRD1 CDCA8 CSTB APPL1 GNE AIM2 CALCOCO2 TAF6 ADRB2 CLDN4 BEX4 TGIF2 FGFBP1 CNPPD1 PLIN3 CDK4 POT1 AKR1A1 DESI1 MORC2 ANOS1 SLC12A8 GALNT1 KLK10 KIF14 HEATR1 DNMT3B FEN1 ATP1A2 TGM3 MAB21L4 PRSS8 DENND1B DPY19L4 APOBEC3B CD59 NUP155 ACOX3 LRP8 CD83 ADA TMEM45A SLC6A8 SNRPG COL4A1 LPCAT1 ZSCAN18 KIF23 PLS1 PTK2 ELL2 KLF6 THAP12 MAFF ENSA EHF ADCY3 ILF2 WDR41 EPHX2 CLTB FCGBP XYLT1 RMND5B MAPK13 TSG101 EML3 LMO2 CRYBG2 NT5C2 ARMC1 TCN1 TFRC RACGAP1 SCG5 CD69 PBX1 MRPS17 PLEKHG6 PLAT RUFY3 RBM28 SECISBP2L FANCL KCNJ2 STX12 TMEM185B MYCBP2 PRAME DUOX2 E2F6 SCNN1B FUT8 MYL5 CENPE SPRY1 ADORA2B ATP10B CAPNS1 HOXA10 AKR1B1 PGF CBX3 KLK12 NDC80 PMM1 STIM1 HEBP2 FLNA LDAF1 TMEM97 JUP CHST1 ACP3 ARHGEF10L RPL39L TRAPPC13 GPX2 PLCD1 CXCL12 STC1 MCM6 MSH2 CAD IFIT1 SLC16A1 COBL JAG2 GEMIN6 AURKA OGFRL1 ARHGAP10 MMP7 GREM1 SCN9A PARP1 MEGF9 CCNB1 SOWAHC SERPINB3 MYO6 CD1A UCHL1 CLIC4 BMAL2 LGALS1 CRIP1 CXCL13 PLK1 TSPAN6 SAV1 DUSP12 STYK1 TNFAIP3 ZNF264 PELI2 PUS7 MLLT11 SLC12A7 HCAR3 TRIP13 RAD54L TMPRSS2 TROAP ACTG2 UBE2E1 BDKRB2 DDAH1 SPTBN2 TWSG1 CALB2 CHRM3 PAK1 HOMER3 IL1RN STN1 ARTN CXCL8 SUOX VCAN DNAJB1 ENY2 BIRC3 MAOB MMP3 SIM2 AMOTL2 GRB10 RRAGD HBB ARHGAP32 ADIRF ZNF365 CYP24A1 EFNA1 FIRRM ITPKC EFHD2 FAS LRRFIP2 FN1 LAMC2 SREK1IP1 CTSC CHEK1 MOXD1 PDGFC TNFAIP6 PLD1 DTYMK UGCG IL22RA1 CLIC3 MSL2 DOP1B CSE1L KIF15 BIRC2 DACT1 ABLIM1 EIF2AK2 ALCAM UPK1A PRIM2 COTL1 SPINK5 DMXL1 NUAK1 GRAMD1C ACOX1 IQCB1 GMNN SH3GLB1 FBN1 HELLS KRT33A VPS35L GJB5 ANO1 GOLPH3L HOPX ZFTA ARHGEF3 CERT1 TBX3 RCAN2 RHOG NID1 KHDC4 CSK CEACAM7 COL3A1 LRP10 CPPED1 BLVRB CDC20 RIT1 MAGEA6 P4HA1 MYD88 SERPINE1 CLDN17 MELK TNFRSF10B CAPN5 TRIM13 MAD2L1 SLC6A1 F2R SLC7A11 RHOBTB3 TFB2M ARPC1B SUCLG2 CST1 NLRX1 SH3GLB2 DUOX1 SINHCAF IGFBP3 EPS8L2 RNF141 COL9A3 PROS1 CH25H ODC1 TPPP3 MFAP2 FYCO1 AREG NFE2L3 FARP1 TBL1XR1 H2AZ1 CRYBG3 HOXC10 CEACAM5 IGFBP7 IL36A IL10RB SACM1L PLLP PRC1 C7 HJURP SCEL POMZP3 MAOA AHDC1 GPC3 KIF11 TMEM176B NETO2 ITPRID2 BPNT2 VIM RAB25 SH3BGRL3 NDE1 USP25 COL1A1 LAMC1 DNM1 ADAMDEC1 SLC20A1 C1orf116 COL11A1 FUT6 FKBP9 CDCA4 CTPS1 PLAG1 SASH1 AHNAK2 TMEM100 CRABP2 EPB41L4A MALL TSPAN5 MPZL2 CCT6A PPAT FBN2 APOC1 TCFL5 SYNPO2L MDK ASPM MAPKAPK3 TPD52L1 ADAR PCYOX1 ELMO2 RABGGTA SCRN1 IL33 DDX11 TIAM1 NMB SLC16A6 DCAF10 CAPN1 DNA2 SP140L CYP4F3 GID8 CYP2C18 WARS1 WNT4 GABPB1 POGLUT2 ALDH1A3 COL10A1 PRSS23 RALA NSG1 ALMS1 CBX1 LAMB3 NID2 MSMO1 GALNT6 FGF13 SPOCK1 GIPC2 SHANK2 PSENEN WDR5B RASAL2 HSPD1 ADAM23 TFAP2B STEAP1B VPS37B JAK2 ELOVL4 TMPRSS11D ABHD10 THAP10 PMEPA1 UBAP1 CTNNBIP1 TMEM132A AURKB NRCAM PDZD2 HPGD ATP2B1 ITCH CDC25B WDHD1 LCN2 SPINT1 CDK14 CXCL6 VRK1 STX17 CHEK2 LGR4 EXOC1 PLPP2 SH3BP4 ETV5 CDC7 ACOT9 IFIT3 NCF2 TM7SF2 SPAG16 ENDOU OSTF1 MYO5A MARCKSL1 PBK NUP107 LARP6 C1R NEMP1 YEATS2 TRIM16 DENND2D MPC1 IL36RN MAGEA12 NUDT1 RFC3 CKS1B NREP TMEM158 MCM4 RPA3 BHLHE40 ETFDH CEP15 CCNA1 LRRC8D
Column: medi-105-e47629-s001.xlsx-Supplementary_Table_2-Unnamed_2

Paper: PMC12908806
